Paper: PMC7116994
Gene lists read by software from the paper's tables and supplementary files (Rummagene). Names were converted to human gene symbols, whatever the organism studied; row order is not kept.

Column: main.nxml--Unnamed_0
Caption: that appear to be highly prevalent, if not universal, in triplet-associated neurodegeneration (summarised in **Table 3**)  Neurodegenerative process with evidence for toxic RNA species. RAN: Repeat-associated non-ATG translationDM1DM2FXTASHDHDL2SCA3SCA7SCA8SCA10SCA12
Genes (9): PPP2R2B, DMPK, TWNK, ATXN7, CNBP, ATXN3, HTT, JPH3, ATXN10
